Source: Rummagene, which extracts columns of genes from supplementary tables. Genes are given as human symbols even where the study used another organism, and not in the table's order.

Genes (16): AGO3, TNRC6A, DROSHA, RAN, DDX17, AGO1, TARBP2, BCDIN3D, TNRC6B, AGO2, PRKRA, DICER1, DDX5, AGO4, TNRC6C, XPO5
Column: v1.xml-Table_2-Gene

Genes (16): PRKRA, AGO1, ADAR, DDX5, AGO2, AGO3, DROSHA, TUT7, BCDIN3D, DGCR8, RAN, TNRC6B, TNRC6A, DICER1, TNRC6C, DDX17
Column: v1.xml-Table_3-Gene

Paper: PMC5932226
